Paper: PMC10326990
Source: Rummagene, which extracts columns of genes from supplementary tables. Genes are given as human symbols even where the study used another organism, and not in the table's order.

Column: NIHPP2023.06.27.545266v1-supplement-1.pdf-24-DUSP14; nihpp-2023.06.27.545266v1.pdf-170-DUSP14
Caption: publicly available and newly generated epigenomic and eQTL data from disease relevant cell types (**Table S1**)
Genes (9): PCSK1, JUNB, GCH1, RGS4, CREM, FBXO33, SLC7A1, FOSL2, MTHFD2
